Paper: PMC3613826
Source: Rummagene, which extracts columns of genes from supplementary tables. Genes are given as human symbols even where the study used another organism, and not in the table's order.

Column: cddis201348a.nxml--Symbol
Caption: differentially regulated genes classified by fold change or biological interest have been listed in **Table 1**  Examples of differentially regulated genes in shPttg2-treated cellsIFIT1VIMp21BCL2L11 (Bim)BAK1FASZEB1SNAI1FN1CDH1MIR21ITGAVPTTG1
Genes (11): BAK1, CDH1, FAS, FN1, IFIT1, ITGAV, PTTG1, SNAI1, TCEAL1, VIM, ZEB1

Column: cddis201348x7.pdf-0-Gene_Symbol
Caption: Click here for additional data file
Genes (47): AGPAT5, AHNAK2, AMPD3, AQP7, BLOC1S2, CASTOR1, CDKN1A, EHD1, ETV1, FDXR, GSN, HAS3, ITGB4, JAG1, JARID2, KCNN4, KIF9, MDGA1, NAGK, NDRG1, NRBP1, NRP1, NT5E, PITPNC1, PRDM1, PRSS2, RINT1, RIOK3, RNF125, SEMA3C, SEMA7A, SESN2, SGK1, SLC4A7, SOCS1, STN1, TAF13, TBC1D19, TFPI, TIGAR, TMC7, TP53INP1, VIM, ZBED2, ZFYVE1, ZMAT3, ZNF804A

Column: cddis201348x7.pdf-1-Gene_Symbol
Caption: Click here for additional data file
Genes (41): ACSS2, ADA, ADGRF1, BAK1, BCL2L11, BNIP3, C6orf52, CDC34, COMMD1, CYFIP2, DUSP3, FAS, FKBP14, GET3, GPR183, H2BC12, H2BC18, IGF2BP3, IGLON5, KRT15, LEMD1, MAP2K3, MKNK2, MLPH, MSX1, PAPPA, PIM2, PRKAB2, RBP1, RPP40, RPS27L, SCML2, SDAD1, SERPINB5, SESN1, SPATA31G1, SYBU, TNFRSF10D, TRIB2, USP46, VPS18

Column: cddis201348x7.pdf-2-Gene_Symbol
Caption: Click here for additional data file
Genes (48): AHCYL2, ARHGAP19, BTG2, CCN1, CERS6, CREG1, CXCL10, DPEP1, DTX3L, FLACC1, HECTD3, HSD17B10, IFI44, IFI6, IFIH1, IFIT1, IFIT2, IFIT3, IFITM1, IL17RB, ISCU, ITGAV, ITGB8, KGD4, KIF20A, MAOB, MEST, MFSD6, MMP20, MSMO1, PARP9, PEG10, PHF10, PLSCR1, PRAG1, PRSS3, RAB5B, RAI14, RIGI, RNF182, RRM2B, SAMD9, SETD7, SKAP2, SKIL, SP110, WARS1, WEE1

Column: cddis201348x7.pdf-3-Gene_Symbol
Caption: Click here for additional data file
Genes (57): ANAPC1, ARL6IP6, ASF1B, ATP8B1, CCL5, CCP110, CENPI, CEP57, CETN3, CIT, COPS4, CPT1A, DPP4, DSE, EIF2AK2, ENPP1, FOS, GALNT3, GCA, GLTP, GPC4, GTF2E2, HLA-DRA, HPS3, IFNL1, IRF9, KCTD14, LAMP3, LRRCC1, MCUB, MYB, NEIL3, NPNT, OAS3, OASL, OSBPL10, PAPSS2, PHF6, PLCE1, QSER1, RAB21, RHOBTB3, RNF213, RPS6KA5, SGCE, SLC25A43, SLC26A2, SMC2, SORT1, STAT1, TBC1D5, TRIM2, TSPAN15, TWSG1, USP18, XTBD1, ZNF704

Column: cddis201348x7.pdf-4-Gene_Symbol
Caption: Click here for additional data file
Genes (60): ANAPC1, AP2B1, BRIP1, CCNG1, CD47, CDC7, CDCA7, CDK1, CENPE, CORO1C, CYBRD1, DHX40, E2F8, EI24, ESCO2, FAM117A, GLIPR2, GPRC5B, GPSM2, GRHL2, HELLS, HERC5, HLA-DRA, HMCES, HOOK1, HSPB1, IFIT5, JPH1, KDM3B, KIF23, KLF7, KREMEN1, MKI67, MND1, MPI, MPP1, MTHFD2, NCBP2, NUCKS1, OAS1, PARP14, PDIA4, PLEKHA2, PPIL4, PPP1CA, PRC1, PTGS2, RELA, RNF13, SGO2, SMCO4, SNAP23, SPP1, ST6GALNAC2, STOX1, TMEM64, TRPC1, TSEN34, TSPAN7, WDHD1

Column: cddis201348x7.pdf-5-Gene_Symbol
Caption: Click here for additional data file
Genes (58): AGPAT1, ALPK1, ANAPC1, ATAD2, ATP2B4, ATP7A, BRCA1, CA12, CA2, CAMK4, CBX5, CDK19, CERCAM, DDX60, DIAPH1, DIAPH3, DNAJC3, DSN1, EFCAB14, FAM114A1, HEG1, HOXA2, HPSE, HSD17B6, KHSRP, KIF5C, KLF12, KLHL27, LPAR3, MASTL, MCM3, MIS18A, MLLT3, PARP12, PHGDH, PLK4, PRIM1, PRKAR2B, PRRG4, RAPH1, RFC4, RMDN3, RMI1, RNF213, SCARA3, SCRN1, SGO1, SIMC1, SLC39A14, SMARCA1, SPINT1, SRD5A3, SSX2IP, SYNE2, TCF12, TCF19, WDR76, ZNF385B

Column: cddis201348x7.pdf-6-Gene_Symbol
Caption: Click here for additional data file
Genes (58): ANAPC13, ANKRD27, ASH1L, ASPM, ASXL2, B4GALT6, BCOR, BLM, BMAL2, BMP2K, BRCA2, CBL, CCDC3, CEP89, CHAF1B, CILK1, CTCFL, CXCL8, DEK, DNAJC6, DPYSL2, EGR3, ESRP1, EXPH5, FANCD2, GAS2L3, GLUL, HLA-DRA, HNF4G, KIF14, LPGAT1, LTBP1, MAGI3, MAML2, MCM8, MELK, METTL16, NCAPG2, NR4A3, NSD3, PARPBP, PDZD8, PLS3, POGLUT3, POLA1, PPA1, PTGR1, RAD54L, RFC1, SCD, SGK3, SKIC3, SMAD2, TFAP4, TLCD4, UBE2H, UCP2, XRCC2

Column: cddis201348x7.pdf-7-Gene_Symbol
Caption: Click here for additional data file
Genes (24): ANLN, CCNB1, CFAP418, DCLRE1A, DEFB105A, DGKE, FAR2, FHL1, GXYLT2, IFI35, IGF2R, LMNB2, LPCAT2, NETO2, ORC1, PDK3, PLEKHH2, PRSS12, RPA1, SLC44A2, TAS2R31, TBC1D8B, TMPO, USP18
